Paper: PMC3991396 (part 2 of 3)
Source: Rummagene, which extracts columns of genes from supplementary tables. Genes are given as human symbols even where the study used another organism, and not in the table's order.

Column: mmc3.xlsx-Table_S2B-Unnamed_19
Caption: The resulting ME-to-condition correlation was then visualized as a heatmap (Figure 3B, summarized in **Tables S2**)  Table S2. 49 Modules Identified from WGCNA, Related to Figure 3
Genes (138): TPT1, USP8, PLIN2, VCP, MED8, DAPK3, RWDD2B, CTNS, KCTD18, TUBB4B, ALDH6A1, TTC13, FCGR2B, RNF44, SLC52A2, SEC23B, TFRC, TERF1, EIF4H, PCMTD2, STT3A, MYOM1, SLC35B1, RMDN3, GOLGA3, SUSD3, CD47, NAT9, LZTR1, DPYD, ACTA2, MMP7, TBL1X, ATP6V1F, CCL24, VGLL4, GSR, TMEM53, CALR, FANCD2, PDIA5, COPS2, ZNF83, TRAF3IP3, CENPV, FAM50A, DNAJB11, ACOT13, DHDDS, NME8, GMPPA, MRE11, CCNI, SYS1, DDX39A, FLOT2, ADSS1, RPN1, CDK2AP2, TPCN2, KITLG, PSORS1C1, IFI30, PIK3R5, ZNF875, ZCRB1, MSL3, ACADVL, MANF, PARP3, CRELD2, TNRC6B, STARD3, WDR54, CTDP1, LILRA2, DEFB1, STRADB, FKBP2, H2AZ1, FAM43A, RRBP1, CD276, ZNF217, PSMB7, P4HB, SEC11C, MKRN1, HSD3B7, PTRH1, PCBP2, ZXDC, ATP6V1C1, TOP2B, PBRM1, HSPA5, ABCA6, SEC61A1, FST, EIF4A2, DNTTIP1, INO80, LHFPL2, SSBP2, GMPPB, RPRD1A, CYTH2, TBCC, CISD2, PSMB4, MTMR10, PSMD1, SDF2L1, PI4K2A, PSMB5, ATXN3, P3H1, CALU, PREB, CTDSPL2, HYOU1, PIK3CG, SMTN, GPR27, RHOT1, TTYH3, LAIR2, ZBTB14, SCRN1, TMED9, HSP90B1, SOX13, PTGR1, FERMT3, TMEM208, SEMA4F, LONRF3, COQ6

Column: mmc3.xlsx-Table_S2B-Unnamed_20
Caption: The resulting ME-to-condition correlation was then visualized as a heatmap (Figure 3B, summarized in **Tables S2**)  Table S2. 49 Modules Identified from WGCNA, Related to Figure 3
Genes (42): NME3, HACD1, IL10RA, GPR141, ACYP1, FCGR2A, IL13RA1, TMEM43, CFP, AOAH, ANTXR2, LRRC42, ELOC, EMP1, STX3, CD151, LPL, MARCHF8, ATL1, ITPR2, GATAD2A, ELL, USPL1, POLR2G, ZNF622, ALCAM, STK36, SPINK1, RSRC1, ADCY3, TMEM9, AGPS, ANXA1, CSTB, KDM3B, NLRP3, S100A11, CENPN, ZSCAN5A, ODF2, B3GLCT, RBM18

Column: mmc3.xlsx-Table_S2B-Unnamed_21
Caption: The resulting ME-to-condition correlation was then visualized as a heatmap (Figure 3B, summarized in **Tables S2**)  Table S2. 49 Modules Identified from WGCNA, Related to Figure 3
Genes (88): SLC38A1, BAALC, DDI2, FGD6, RHOC, DENND11, TMEM217, ITGAX, SPSB1, CCNA1, NT5DC1, MAP4K3, KLHL18, SLC29A3, CCL22, GLCE, ITPKA, SKP2, GTF2IRD1, FDX1, IGF2R, CDC50A, PRKCB, NACC2, PAX8, PRKAG2, SLC25A25, AHI1, SDC2, GDF15, SLC1A4, MTA1, PLPP3, CBLB, CD33, SERPINE2, LGALS3, TRAF5, DOCK2, P2RX7, SEL1L3, ALOX5, LY9, IFNLR1, SCG5, PLEKHF1, TCFL5, DDIT3, MCOLN3, RHEB, ARHGAP9, ZNF362, HPGD, DPYSL3, CIRSR, CDH23, AK1, MKRN2, KLHL42, TRIM9, SEPTIN4, BAG3, SH3GLB1, RCAN1, HTRA4, CDKN2AIP, SLC35A1, TUBA4A, IMPDH1, UBTD2, ZNF7, SH3RF3, TEF, EMILIN1, ASPHD1, BEX2, LAMA5, HMG20B, CD109, GREM1, HES4, ATF3, TM4SF19, ARHGEF10, UCHL1, IFNGR1, KCNE1, GPC4

Column: mmc3.xlsx-Table_S2B-Unnamed_22
Caption: The resulting ME-to-condition correlation was then visualized as a heatmap (Figure 3B, summarized in **Tables S2**)  Table S2. 49 Modules Identified from WGCNA, Related to Figure 3
Genes (95): RFC4, GPSM2, STEAP1, MELK, UNG, TYMS, MCM2, FUT8, SPA17, PLK1, MAD2L1, MTFR2, LTA4H, CDC20, CEP55, PRIM1, OIP5, E2F2, CCNE1, OLFM1, TMEM106C, UBE2C, SGO2, HTRA1, MORN2, NUSAP1, DNAJC9, TIMELESS, POLQ, PCNA, CCNE2, EPHB2, SPDL1, RPS6KA3, RFC3, MCM6, MCM10, HLX, TK1, FEN1, PFKM, CHEK1, AURKA, STIL, NME7, MCM4, CCNF, KIFC1, TOP2A, FBXO5, HMMR, ICMT, CDC45, SMC4, CEP152, CCL2, CENPK, GINS2, CCNA2, KNTC1, STMN1, KIF11, RAD51AP1, ME2, PLK4, NBL1, TRIP13, POC1A, MCM7, CCNB2, EXO1, GINS3, UHRF1, BMAL1, RFC5, SLC45A3, LITAF, ATAD2, NCAPG2, CDCA8, MCM5, CDCA5, CENPE, PTTG1, HS3ST1, TMEM119, MCM3, ZDHHC16, POLE2, AURKB, BARD1, SMC2, POLR2L, CDCA7, RBL1

Column: mmc3.xlsx-Table_S2B-Unnamed_23
Caption: The resulting ME-to-condition correlation was then visualized as a heatmap (Figure 3B, summarized in **Tables S2**)  Table S2. 49 Modules Identified from WGCNA, Related to Figure 3
Genes (615): CLIC4, ZNF410, ABCB6, CIAO2B, ELAC2, LMO4, CNDP2, VRK1, NKAP, EXOSC10, TMEM181, SLC25A3, CWF19L2, SIAH1, CEP192, PPP2R5A, ARID5B, DHX38, FARS2, PRICKLE4, ORM1, ETV5, POP5, DPCD, UBE2N, TRAF6, PHIP, INSIG2, AURKAIP1, PRKDC, STXBP3, PDGFRA, MANBA, USP39, BSDC1, SPG11, PCF11, MSI2, NT5C, EPG5, ZNF189, ZNF514, FBXO6, HSPA14, EXOC6, GP1BA, PPP1R3D, BTBD6, UBXN6, PRDX6, LILRA3, SKIC8, NDUFA8, GLB1L, FBXW9, NDRG1, ACER3, ACACA, JAK1, TUBB, KMT2C, AP3S2, NAGLU, KHDC4, PARP2, SATB2, STARD10, COMT, FAM20B, MRPS7, GTF2H5, ATP5MG, MRTFB, PAFAH1B1, MARF1, HECTD1, TBC1D9B, SLC25A39, PPWD1, UBE2D3, UNC93B1, CHMP4A, GADD45A, GBA2, GADD45G, PUDP, RAD51C, KLRG1, GPBP1L1, RPS26, TBC1D3B, SENP2, KDM6A, ZP3, NAA38, GGT1, CCDC34, MSR1, CSDE1, RFFL, CYRIA, SERTAD2, ZFC3H1, SLC38A2, MRPL33, MPHOSPH8, CXCR4, DPH6, SNRPF, WIPI1, MOGAT1, TARBP1, CLIP4, NDUFB6, SPATA2, TRAK2, KMT5A, IARS2, WNK1, EEF1AKMT1, RAB21, GGPS1, JPT1, PPP2R2A, MARCHF6, LSM5, RPL26L1, SMCHD1, SF3B4, MFF, TIMM8B, FAR1, XRCC5, MRPS33, NDUFB2, TTLL5, LIN37, MYH3, NSUN3, AKNA, HNRNPDL, NUP160, RPL23A, PSMG2, SNX24, MTMR11, INF2, RNASEH2A, HNRNPM, HEATR3, NDUFC1, ANKRD36, SNU13, PPIH, SSBP1, PTTG1IP, PRKAR1A, THAP7, DMTF1, ENOX2, DHRS3, FBXW4, ARPP19, CRELD1, SRSF2, HERC4, UBR2, H1-0, OGT, EGFLAM, CTCF, AKAP13, CASP4, UQCR10, FEM1B, RBM12B, SRSF3, XRCC6, FOXRED1, ETFA, WDR18, CYTL1, TUT7, LIMA1, LZIC, TACO1, LTA, MCPH1, CSNK2A2, CNOT4, TRIP12, IGF2BP3, CCDC43, DIS3L2, RBX1, ENOPH1, SRR, IER5, NCK2, RHOQ, RALGAPB, PLEKHO1, KRT10, HMGN2, LSM2, CLN5, BRSK1, ATP13A1, CCSER2, TOMM22, GCN1, ARSB, RSPO3, KIF1B, ARNT2, UNKL, PIGY, RCC2, BCL11A, GTF3C2, DOCK7, GMDS, PTK2B, EIF4A3, PRKAB1, ATP5ME, ZEB2, CASP6, ZFAND1, U2AF1, ACBD6, CD247, METTL5, ATG2A, MAP2K1, BCL6, DROSHA, AKR1A1, SUMO3, URM1, TCEAL1, KLHL21, ADSL, UBASH3B, PLEKHM2, LRRC57, RNF34, ABLIM1, PHPT1, CYGB, DUSP16, RRM2B, UTY, RASSF1, RNF149, MRPL58, EHBP1, BLTP3B, VDAC3, HAGH, GPAM, YPEL4, LDHB, ZDHHC17, PHF1, ZDHHC19, ERI3, CARS2, RARS2, VARS2, ZFYVE27, ZNF143, BBS1, SDHAF3, CHTF18, LSM3, TXNDC17, HYCC1, GEMIN6, TRMT5, ANKRD10, COX6C, SORD, JUND, UBALD2, TMEM216, ITPA, RNF13, EIF4EBP3, BIN1, TLK2, ABI2, SAMD4B, MUTYH, YTHDF3, WDR75, NDUFB3, FECH, SLAMF9, SNRPD2, CPD, ZNF585A, PARK7, CLASRP, WBP2, ELP4, RNFT2, DENND10, HINT2, RAPGEF6, H2BC5, RELA, PDRG1, HIPK3, ZNF213, COG1, LEMD2, IL21R, NDUFA7, L2HGDH, BANP, RUBCN, TRMT1, EEF2K, SLC25A5, CEP164, RNF19B, MAN2B2, GLO1, TNRC6A, MORC3, NUDT5, ZSCAN16, DNAJB2, MAPRE1, LRRK2, SIGLEC16, CROT, MYO1G, CNOT6, RBM3, RORA, S100A10, PIN4, CSF2RB, ANKRD36B, RPL34, RRM1, SMUG1, SNX30, ASB6, ARHGEF2, BLM, SAMM50, B3GALNT2, NUB1, RUNX2, NIPAL4, KCTD12, GIMAP1, TAX1BP1, RASSF5, RAB12, TMF1, SPRED1, ATPSCKMT, ACOT11, TRIM39, SLC22A5, KAT8, RSPH3, CTR9, N4BP2L1, CDKN1B, CCDC47, CLTB, RBM14, B4GALT3, EIF3B, PLIN3, AKIRIN1, TTC5, LPAR2, ARHGEF7, ATP5F1C, PTN, CTRL, SEMA4A, TTYH2, CYTH1, GGCX, WDR82, MARK3, SDCBP, STK39, PHC3, CFLAR, USP3, MYH9, TTF2, ZNF136, ACAD9, DHPS, MRPS16, HEXB, GABPA, DOLK, KAT2A, CCPG1, MRPL22, KAT6A, PDCD6, ETFB, TMEM14A, EIF1, OMA1, EIF4E2, MICAL2, HNMT, ASXL1, RFX3, IFT38, MYB, LUZP1, BMP1, PRPF38B, NDUFAF3, ABTB3, LIMK2, CRYGS, ZBTB5, TM7SF3, DDX28, ABCA1, MRPS9, AKIRIN2, VSIG4, SAP18, STX7, PDCD2L, H2AJ, LAMTOR5, RPA2, LGALS1, N4BP1, PTGIR, SMC6, NUP133, PSME3, PXN, GYG1, DNAAF10, GOLGA7, PAPLN, ERH, BRD10, B2M, ZCCHC3, POLA1, SQSTM1, FAM193A, UFL1, NAXD, GUCA1B, ZNF318, ZNF384, PSMC5, GABARAPL1, ZBTB47, CSNK1A1, SAT1, PLD1, COMMD3, TPMT, NRGN, CPSF3, DNAJC25-GNG10, DECR2, CD101, PSMA2, PRPF18, RAB6B, APTX, ATXN10, TBP, CCDC191, FRMD4A, YIF1A, BST2, MAT2A, ZFPL1, CNOT6L, PRSS53, ADK, CCDC146, TBX19, LCLAT1, RAP1A, COQ2, XKR8, SOS1, AARSD1, RPUSD2, RABGAP1L, KLHDC4, PPP4R3A, RTN1, EBPL, TSPYL2, QPCTL, CERS2, TOB1, ZNF789, TMA7, PXK, NARS2, UQCRQ, TYW3, TMEM79, MRPL9, PPP2R1A, RSPRY1, SKA2, SLC6A13, NUP155, MARCO, H1-10, GNLY, YTHDC2, TSPAN33, MRPL43, TSEN54, RNASEL, DCP1A, DDHD2, MBD3, ISG20, SCLY, HOXB6, PHLPP2, AHCY, UBE2G2, ZNF333, HDDC2, ASH2L, ASB13, ARPC5L, PRKCA, EXOC1, TOP1MT, WDR48, FBL, DTD1, REXO2, PSMB3, ZNF275, RPS21, NEK7, GLRX5, SRSF7, TMTC4, ERMP1, YARS2, UROS, NOL3, JMJD8, ECHS1, SKAP2, NUDT6, ATP7A, MRPS26, HDHD2, SLC33A2, BCKDHB, CCDC12, CAPN7, ACAT1, PCMTD1, CD46, VKORC1, RIDA, ABCG1, HARS1, PRPF19, CCDC17, RBM26, NEFH, STX8, BLMH, TRIAP1, SRGAP1, MRPS15, CDK6, TMEM116, UBE2O, PPHLN1, TM6SF1, PRP4K, RNGTT, HMGN4, IGHMBP2, SAE1, AP3S1, NUP37, AP3D1, MACROH2A1, GLUD1, CHIC2, BPGM, ZCCHC8, ATP5PF, CAST, KLHL28, STX5, CHCHD1

Column: mmc3.xlsx-Table_S2B-Unnamed_24
Caption: The resulting ME-to-condition correlation was then visualized as a heatmap (Figure 3B, summarized in **Tables S2**)  Table S2. 49 Modules Identified from WGCNA, Related to Figure 3
Genes (774): CCNL1, PDIA4, SH2D3C, TSEN2, CMPK1, HESX1, FKBP4, SLC75A1, SHPRH, BUD23, SIK1, SMAP2, EIF2B5, NIFK, DEDD, NDUFAF2, NDC1, NCOA4, ODC1, IDH3A, PHB1, XYLB, RCL1, MRTO4, IMP4, TSC22D3, FUS, COL15A1, ZNF230, MAPK14, AEN, MPHOSPH10, ZNF593, PRELID3A, ZNF274, SYTL3, POP1, CHRAC1, TNFAIP1, NOP14, MRPS11, FOXO4, PUM3, TRMT2B, TRDMT1, WDR46, NOL8, AIP, NFKBIZ, ATP5MC3, DNASE1L3, MRPS18C, DCAF4, MYC, USP24, PRMT6, MAK16, LAS1L, LYRM1, TUFM, RPE, TOMM70, RNF24, NUCLEOLIN, PUS7, PTGES2, ZNF350, PAQR3, ULK1, PEMT, RPP40, MRPL3, ZNF280C, SNRPD1, ZWILCH, CHCHD4, GCSH, VTI1B, SLC12A2, FOCAD, EIF5B, C1QBP, CDK12, ALKBH2, DPH2, ZFP36L2, ENTPD1, BEND3, BOLA2, PDCD5, TIMCC, PRKCQ, MRPL17, KTI12, PTER, GNRH1, STAT5B, ZNF250, SNRPG, KIAA1191, PTCD2, RBMS1, NOP56, HDAC6, DCUN1D1, MFHAS1, KCTD20, CHMP1B, PTPN2, ADIPOR1, ZMYM2, GNG5, ATP9B, BTG2, STOML2, GAB2, ARHGAP24, LIG3, LYAR, TIMM10, TTC4, NME2, THUMPD3, CKLF, EXOSC2, PPP3R1, PPM1G, DNLZ, NEDD4, HMBS, PUM2, RIPOR2, PAIP2, NUP205, DNAAF5, WDR12, KRIT1, KMT5B, PAICS, MRPS2, ARHGAP25, MRPS10, AKAP17A, SDF2, HEATR1, PANK3, SLC15A2, CIC, TICAM2, UBE2D4, MRPL14, SRPRB, MTERF1, TIPE3, MTPAP, ZNF630, TIMM23, PIGW, RPS7, TMEM192, NXT1, UTP6, RAB9A, NPM3, ARID3B, RASA1, FKBP3, RBM4, TMEM185B, UBC, OGA, PNO1, DDX10, TCP1, NAA15, ARID3A, ALG3, SNX27, WAC, POP4, PAN3, SLC38A10, TSPYL1, CLK3, CEBPZ, MPHOSPH9, BASP1, HSPA8, RBM5, SGMS1, TMEM177, TRMT13, HLA-DRB1, PRELID1, SEC16A, SLX1A, BCS1L, APH1B, POMT2, NME1, DDX31, ALKBH5, CCNDBP1, DARS2, FOXO3, NIT2, GTF2B, LARS1, ANAPC1, RIOK1, RBM28, RO60, EIF2S2, FGFRL1, MRPS17, DTWD1, RPN2, BAG6, ST8SIA4, ATP5MK, MSTO1, BOP1, BMS1, ANGPTL4, IPO5, HSPE1, FAM110B, ZBTB46, SULT1A4, CRLS1, SLC25A11, CUTC, TMEM126A, RARS1, MIX23, SSR3, SIGMAR1, EEF1E1, MRPL13, DHX40, ALDH2, REPS1, BYSL, SH3RF1, CSTA, CCT4, CIRBP, RANGAP1, CRAT, PGP, GAR1, TYW2, WDR53, LRPPRC, SYCP3, DDX52, ACTR5, CLCN5, ZNF480, NUP88, SLC25A22, RAE1, IFRD2, SNRPC, SLC25A17, TMED3, ASMTL, DCAF16, KIAA0040, DHX35, BZW2, KHNYN, PFAS, TAF1L, BRD3, POLR2D, SF3B5, RAB23, TLR8, NR2C2AP, ELAC1, SLC25A12, RTL6, HIBCH, FPR3, ORC5, MMGT1, MTERF3, NET1, CSTF2, DHX33, LMAN2, SERTAD1, MAP3K3, DHX37, C1GALT1C1, CCT7, WDR26, MARCHF2, SNRPA1, SP2, WDR74, MRRF, EBNA1BP2, FOXO1, RTN4IP1, SOS2, EIF2S1, FAR2, PPIG, SRSF1, KCNG2, UTP15, EXOC5, MUC1, TRIM23, ZNF615, INTS7, DCLRE1A, MRPL35, CTPS1, SMN1, EPC1, LRR1, DCUN1D3, REC8, RPIA, SNRPB, LARS2, SF3B1, TMX2, SIN3A, KLHL24, CCT2, MRPL36, SPOCD1, BCCIP, HBP1, MRPL12, NUDC, WDR77, ZC3H7A, EXOSC7, FBXL6, PKNOX1, SCYL3, MRPL27, PPAT, PPAN, CYCS, ZNF460, EXT2, PSMG1, WDR4, SMARCAD1, PSMA4, CNOT2, SERINC2, HSPD1, EPOR, ECE2, ZW10, GNB4, PIGU, SAP130, ATF7IP, SRM, HSPA4, COPS3, SSB, RSAD1, USP33, GGA3, SCO1, ZNF473, AKAP10, CCDC86, NUP210, WDR36, CD63, WDR6, DEPDC5, ATPAF2, NSUN2, PSMD8, TMED4, CWC27, TXNDC5, MYO19, ZNF45, RHOB, ENO3, RAD21, CCDC50, ACP6, DUS3L, ARSD, ANAPC5, ERCC3, ALDH1A1, EARS2, ZNF234, ITPKB, HACL2, MTHFD1, SLC20A2, FAM91A1, CDK9, PPP1R2, MRPS18A, CIB1, SP1, GRB10, MTHFD1L, SCAF4, SF3B3, RCHY1, PAPOLG, MARS2, COPS7A, EFR3A, MICAL1, STING1, TNFRSF14, DOLPP1, ZNF426, POLR3B, QTMAN, SLU7, DDX55, SYF2, NCBP1, DGCR8, ZDHHC24, VASH1, KBTBD7, SLC25A15, RASGRP3, POLR2H, ASB1, UTP11, DCTPP1, PSMG3, GFM1, POLR3K, EP300, POFUT1, PRR13, LETM1, CCDC28A, RAB5B, GOLPH3, HINFP, SFMBT2, MRPS12, BRIX1, GOLIM4, POGLUT3, EXOSC9, RRP7A, RBBP9, PPIL1, SPSB3, ALG2, LASP1, TESK1, RBBP6, EMC1, ZC3H4, HSDL1, PDIK1L, GTPBP4, NKRF, PPM1A, HOXD13, FAM131A, OGFRL1, FCRLA, ZNF133, CDK4, RMI1, ANKRD16, SSR4, BNIP3L, MRPL40, MAP3K7, NDFIP2, CCDC28B, KLHL3, YPEL5, NAE1, FHOD1, ATRIP, SUGP1, HSPH1, EIF4E, SMARCA4, MEMO1, IER5L, PCBP1, CYP4V2, TTC27, CD300LB, PRUNE1, RRP15, RUVBL1, ANKRD49, PREP, KRCC1, PGM2, SURF6, LSG1, MRPS28, CSE1L, GDAP2, PINX1, CDC40, KBTBD4, NSUN4, POLR2I, PPP1R14B, ZZZ3, MAP3K5, ALDH1B1, MRPL32, SLF1, RAB1B, AMMECR1, EMG1, CASP1, DCTN2, DPF2, ZMYM5, SUPV3L1, UBE2D2, PGAM5, ALG8, MRPL42, PLEKHB2, RC3H2, ATP5MC1, IPO4, ZSCAN9, ARMCX5, AIMP2, TAF12, TCF20, EI24, GPATCH4, RNF146, TUBGCP4, GTF2E2, UBE3C, UBIAD1, GNL2, GCDH, STAU1, PLEK2, NARS1, MTIF3, EEF2KMT, REST, CBFB, BUD13, HNRNPAB, LDAF1, LSM8, NAA10, CCT5, AGPAT5, MRPL21, PAK4, TUBB3, PAK1IP1, SSRP1, TRNT1, PIGG, IMP3, ECH1, GPHN, AFF1, GPC6, IPO11, ZNF134, PRPS1, SLC35B2, CHD2, PELI2, CREBBP, GADD45B, MRPL16, GEMIN4, PTPRC, ZNHIT6, NCOA6, NCOA1, ZNF500, GUF1, PTPN22, FBXO34, CCDC138, FABP4, CCT6A, TOMM40, HLA-DOB, TLE4, ALDH18A1, HNRNPA0, RANBP1, POLDIP2, KCNIP3, APOBEC3G, RPAP2, PARP8, GRWD1, NOP2, ACTL6A, SRSF4, RABL2A, UTP4, SESN3, NOP58, HLA-DRB5, CYTH4, RFESD, SVIL, PTRH2, ATIC, DUSP18, PUS1, PTBP1, MTG1, SAT2, SMAD6, ASAH1, NOLC1, FAHD1, ISOC2, ERP44, MRPL52, HEMK2, ACAA2, RUNDC1, NOP16, COQ10A, TSC1, POLR1C, IP6K2, FRMD3, SERINC3, POLR1F, MTHFR, FAM110A, BBX, KDELR1, TSLIG3A, PRKCI, NEDD1, NOL11, CEACAM1, REXO4, DDX54, CCDC117, ZNF182, SNRPB2, PWP1, PUF60, SP5, THOP1, MRPL24, ZNF195, MRPL47, MRPS27, ABCE1, LIPT1, EED, ZNF225, TFB1M, COL6A1, SRFBP1, HRAS, MEF2D, PELI1, DKC1, SERF1B, CPSF6, CCNT1, KLF6, MMACHC, MSANTD4, PFN1, HDHD5, ITGB3BP, PAFAH2, STRN, VAMP1, TUBG1, EIF4E3, TEX261, GARRE1, IVNS1ABP, PRDX4, PI15, TEX2, RXYLT1, BOLA3, LMNB2, PIAS1, TOMM5, COA4, NOB1, TRIM25, IRAK4, NBPF10, NMB, HSD17B10, TESK2, SETD2, PEX7, PUM1, LATS2, RPF2, PRPF4, TNPO3, TCP11L1, CHCHD6, GMNN, FDX2, PFDN6, GOT2, APCDD1, ZMYND19, EFHD2, EMC8, MAP1LC3B, GALE, RAB11FIP1, PMEPA1, PPRC1, JUNB, NOL6, CEP68, TEX10, MMP23B, TFB2M, CDKN1A, NIPBL, MBLAC2, ZNF830, ZNF525, SEH1L, STK17B, UCHL3, BCAP31, TPRKB, OTUD1, PLXNA1, MRPS23, LSM7, LMBRD1, ZDHHC9, NIP7, RFX5, PRMT5, CBX7, NHP2, RNF170, LTV1, KCTD15, NAT10, ACOX2, NUDCD2, COTL1, RGS2

Column: mmc3.xlsx-Table_S2B-Unnamed_25
Caption: The resulting ME-to-condition correlation was then visualized as a heatmap (Figure 3B, summarized in **Tables S2**)  Table S2. 49 Modules Identified from WGCNA, Related to Figure 3
Genes (101): ZNF775, PGRMC1, MED13L, SEC22C, ARL6IP6, LARP4B, KLF13, ACSL3, BAD, UBP1, PPP2CB, ABHD8, THAP1, KLHL20, NCK1, MGAT2, SLC35F5, FBXO8, IBTK, E2F6, MAPK6, NELFB, TMED7, GHITM, MOB4, SPCS3, CCDC90B, ARL15, COG6, KIFBP, CTDSP1, ZCCHC9, TBCD, CNPY3, VPS26B, BCL2L12, RAB1A, PEX6, MYL6B, SIN3B, ARMC7, GOLT1B, TMED2, MTFR1, SGSH, ARHGAP19, SLC25A13, EVA1B, SGSM3, NRAS, SAR1B, UAP1, SPHK2, UGDH, ZNF644, CTNNA1, MFN1, GLG1, SNAPC3, DPM1, ATP6V1G1, ZC3H15, LTB4R, DMAP1, NADSYN1, BET1, NSF, FOXK1, CYB5R4, RTF1, UBE2K, TCF12, TMED5, RTN4, METTL4, MINPP1, GORASP2, ZNF529, SEC24D, DPH3, NEK1, COMMD2, USP15, TNPO1, ACBD3, ZNF839, CUL2, COPA, ARFGAP1, ACTR10, ICAM2, VKORC1L1, LACTB, CHD4, PEX13, PSTPIP1, ATP6V1A, XPO7, PSMD10, ARHGAP30, TSLIG3C

Column: mmc3.xlsx-Table_S2B-Unnamed_26
Caption: The resulting ME-to-condition correlation was then visualized as a heatmap (Figure 3B, summarized in **Tables S2**)  Table S2. 49 Modules Identified from WGCNA, Related to Figure 3
Genes (181): YWHAQ, NUMA1, BPNT2, HPRT1, NIPA2, CASC3, SNX4, TXNDC9, EXOSC3, UBE2V2, BRD8, ZNF75A, SYNCRIP, SUPT5H, AGGF1, DNAJC13, WASHC4, VPS35, IQSEC1, TBC1D2B, DUS4L, MTMR2, TM2D1, RFNG, TKT, GMFB, SEPHS1, SARNP, WSB2, ZMPSTE24, MBD1, EIF4EBP2, POLR2A, ZNF76, RNF214, TMX1, PIGN, SEC24C, ETNK1, SLC25A43, SEL1L, CSTF3, G3BP1, OSBPL11, CIAO3, YWHAG, PCBD2, GNPDA2, EDF1, S100PBP, CAPN2, GPR180, SRI, QTRT2, XPO4, CETN2, MTDH, GLMN, INTS2, DHX29, VPS26A, ZNF324, LANCL2, ZNF341, EIF4G2, TMEM167A, RAB10, HDAC2, DDX46, LSM1, ASF1A, ERGIC2, LMNA, SF3B2, MCEE, RHOT2, FBXO7, IK, SPIN4, TUBB2A, UPF3A, XPO1, ALG5, STRAP, HAT1, CAPZA1, STAT5A, PPP1CC, FRAT1, KGD4, TMEM135, DNAJC25, ZNF518A, KBTBD8, EEF1D, TMEM33, POLE3, LIMS1, LMBR1, PRMT3, MAML1, EIF1AX, ZFAND3, SUCLA2, RAB24, CSPP1, IER3IP1, TFIP11, DHX15, VPS50, CENPQ, CTIF, SUGT1, CDK5RAP3, MANEA, HMGN1, PUS7L, DLG4, ANKZF1, XPR1, RPF1, VBP1, LAMTOR3, SNX33, HNRNPLL, CLCN3, PRPF38A, SRP9, ECHDC1, RWDD4, WRN, BMPR2, MRPL50, POLM, PBX3, AMD1, MAP4K5, HSD17B12, PTMA, FYTTD1, SCOC, RMND5B, UCHL5, DLD, MOCS1, NEURL4, NETO2, SETDB1, GET1, CEP83, CANX, PDE12, ZNF629, VTA1, ACTR3, ZMYM4, COX20, LACTB2, ABCB10, OTUD6B, TDG, PDCD10, EXTL3, CYB5B, SLC25A46, PRRC1, SFPQ, B3GALT4, RAMAC, TBC1D20, SRP72, DNAJC10, RRAS, BBS7, PTGES3, BUB3, EIF5A2, NPTN, DENR, ZNF224, CCDC88A

Column: mmc3.xlsx-Table_S2B-Unnamed_27
Caption: The resulting ME-to-condition correlation was then visualized as a heatmap (Figure 3B, summarized in **Tables S2**)  Table S2. 49 Modules Identified from WGCNA, Related to Figure 3
Genes (31): MMAB, DHCR24, ACAT2, MVK, CYP51A1, HMGCR, SREBF1, UTP23, HMGCS1, SFT2D1, IDI1, FDFT1, EEIG1, ELOVL5, FDPS, INO80C, FASN, SLCO4C1, LDLR, SQLE, INTS5, DHCR7, FADS1, MVD, CYB5D1, GNE, EBP, INSIG1, COPS5, MSMO1, TIGD2

Column: mmc3.xlsx-Table_S2B-Unnamed_28
Caption: The resulting ME-to-condition correlation was then visualized as a heatmap (Figure 3B, summarized in **Tables S2**)  Table S2. 49 Modules Identified from WGCNA, Related to Figure 3
Genes (48): AP3B1, LRRC8C, GALNT1, ITGA4, COMMD10, ECT2, ACTB, WDR1, EEIG2, AMY1A, HINT1, AMY1B, ADGRA2, YWHAH, FAM20A, GNB1, CAP1, DOCK10, TMEM14B, AMY1C, ATF5, CFL1, CD38, VMA22, ENY2, YWHAB, COMMD8, PDCL3, HAX1, C1S, ALOX15B, RAB20, BFAR, CLCN7, ZBED4, CLN8, STOM, GYPC, OTULIN, PFKFB4, RAB11A, RAB7B, ACTG1, LPGAT1, TNFAIP2, COPS4, DSE, CYRIB

Column: mmc3.xlsx-Table_S2B-Unnamed_29
Caption: The resulting ME-to-condition correlation was then visualized as a heatmap (Figure 3B, summarized in **Tables S2**)  Table S2. 49 Modules Identified from WGCNA, Related to Figure 3
Genes (35): CD80, ADGRG2, NCCRP1, TAMALIN, TIAM2, CASZ1, ALPK2, EHF, ETV3, SOCS2, MCOLN2, FOXD4, INSM1, CSF2RA, FOXD4L1, LAMP3, TGFA, TUBB2B, UBXN11, MMP25, PYGL, MAP3K14, JADE3, CD70, TBC1D13, BIRC3, REPIN1, SLC27A1, IDO2, POGLUT1, NAV1, CMTM6, LYPD3, CST7, RELB

Column: mmc3.xlsx-Table_S2B-Unnamed_30
Caption: The resulting ME-to-condition correlation was then visualized as a heatmap (Figure 3B, summarized in **Tables S2**)  Table S2. 49 Modules Identified from WGCNA, Related to Figure 3
Genes (299): PPIF, SLC44A1, CTHRC1, TRIT1, MMP1, KRAS, SLC25A37, CATSPER1, PGM5, CFAP44, CEP170, TRAPPC2, RPL39L, PID1, ATP13A3, CYTIP, IL6, TBK1, PCM1, CUX1, TOM1, SIGLEC5, UBE2Q1, MXD1, SSBP4, TCHH, JMJD6, GALNT6, PHF20L1, FNTA, PIGA, FERMT2, CLDND1, SAP30, HIPK2, C2CD5, TWSG1, CEP135, IL19, KCNE5, SLC16A10, MLLT6, BMP6, IRF8, SEMA6B, RPS6KA1, NCF2, ENTPD4, FCAMR, ZNF22, PRNP, TM4SF1, EIF3K, DHRS9, AGK, XBP1, PTGER2, USP12, SLC36A4, TMEM237, DCTN6, DIDO1, DUS2, MAMLD1, MN1, STAT4, SAMSN1, CASP5, EREG, UBR1, ERICH1, HEY1, ZNF28, ACKR3, CEBPA, CSF3, TLR2, CCDC127, HECA, NAMPT, ANXA7, TMC6, TJP2, PPP1R15B, TOMM40L, PANX2, GATD1, AP2S1, ZFP82, NF1, TAF10, CXCL6, NT5E, MFAP3, C2CD4B, CDK2, ARL2BP, IMMT, HAGHL, CEP350, GOLM2, UBA3, MAP3K4, SMOX, CYB5R3, GCLM, BTN2A1, ADCK1, PSME3IP1, CXCL1, NBEAL2, PUS3, GUSB, LIN54, SEMA3A, TRAM2, ALMS1, DHRS7, VEGFA, ST3GAL1, ABHD17C, FHIP1B, ATP6V1D, RNF20, MMP10, VPS45, TSPAN7, PDE8A, H2BC12, TTC23, ARL5B, NTRK1, HIF1A, PIAS3, TNIP3, LAMC1, PPP1R15A, SPIRE1, CISH, FJX1, GLYR1, SEPHS2, ING3, PPM1M, MBTPS1, GK5, RCN2, CES3, LRRC14, CCNT2, PRAM1, LRIG1, RPUSD3, ACSL4, ZFX, TMEM101, MED13, PIGT, ARL2, GFPT2, MAP4K4, PTGS2, SAR1A, PRDM8, EBF1, SNTA1, RALGAPA1, PNPLA8, LDHD, SUCLG1, GJB2, CHKA, RFX1, NFATC3, SPRY1, TFPI, JARID2, SLC38A9, IL23A, FEM1A, TENT5A, MTO1, CXCL16, PFKFB3, ZNF649, FAM78A, PDE4B, MCCC1, NHLRC3, TFPI2, REL, PHETA1, MAPKAPK2, ADGRE3, NLK, FSD1L, LOXL3, WTAP, ZFY, CACNB3, NUDT18, NAB1, AZI2, RNF10, BZW1, KATNB1, GPR132, FAM174A, LIN7B, LEPROTL1, SETDB2, ADCK2, SPATA20, VPS26C, ZFAND5, ING5, SRGAP2, SLC7A8, ITGAV, DNER, MAN1B1, PDE4D, ZNF232, ARHGAP17, SLC10A3, PPFIA1, LSS, SLC9D1, PNRC1, NBAS, PIGV, CXCR5, SPTY2D1, HAVCR2, CXCL8, RNF145, FPR2, ELL2, NR1D2, ITGB8, BIVM, SLC16A6, EYA3, COG7, PPP3CB, MTA3, TRIP10, HMGCL, NCSTN, H2AC6, EHD1, BST1, PPBP, TMEM168, TNF, TIMP2, GALK1, HCST, ZBTB2, ALDH3A2, IL24, ATP5PD, GRAMD2B, SIRT5, OSM, ASCL2, CLEC12A, ARRDC3, TEX264, SIL1, IVD, UBB, NEU4, PSPC1, CYP3A5, CSF2, CEMIP, SERPINB9, S100A12, PGGT1B, CDC14A, FBXO30, PNPO, HDDC3, IL36G, HCFC1R1, SPRED2, IL1A, LDLRAD3, SPEN, AMPD3, NFKBIA, MET, SF3A1, RNF181, NDUFS3, CCL20, F11R, TNFAIP8

Column: mmc3.xlsx-Table_S2B-Unnamed_31
Caption: The resulting ME-to-condition correlation was then visualized as a heatmap (Figure 3B, summarized in **Tables S2**)  Table S2. 49 Modules Identified from WGCNA, Related to Figure 3
Genes (80): MUCL1, SLC6A6, CCL3L1, ALDH7A1, SLC7A11, UGCG, LONP2, DNAJB9, YIPF1, SLC35E3, GSTK1, TNFSF9, UNC50, RWDD2A, GIMAP6, DNAAF1, CCL4L2, GEM, SLC7A5, CDK5RAP2, FAM50B, CRLF2, EPM2AIP1, NFKB1, PIM3, ARL8B, IRAK2, TNFRSF4, PIK3CD, ADA2, MIS12, MLLT11, FAM13A, RALA, MAP2K3, B4GALT5, CRIM1, EIF2AK3, ARMCX2, CHST7, ARHGAP1, SGPP2, APBB1IP, CMTM3, AIFM2, COQ10B, YIPF6, AZIN1, TRAF1, KLHL6, EPHB6, HINT3, CCL3, RAPGEF1, ZNF573, FLYWCH2, SELENOK, NECAP1, TP53BP2, TXN, UFM1, HERC2, NME4, CD83, ARFGAP3, RIT1, TLNRD1, ABHD14A, CASP9, CCL3L3, NDRG3, PYCARD, ERN1, CSF1R, PEDS1, CDRT4, CEPT1, APOBEC3C, GOLGA5, PLCL1

Column: mmc3.xlsx-Table_S2B-Unnamed_32
Caption: The resulting ME-to-condition correlation was then visualized as a heatmap (Figure 3B, summarized in **Tables S2**)  Table S2. 49 Modules Identified from WGCNA, Related to Figure 3
Genes (365): NAGK, MPZL1, RABGEF1, ISCU, NINJ1, SOD2, MYL5, TMEM236, B9D2, DLEU7, POFUT2, HMGXB4, DEF6, LAD1, SYN1, HNRNPH1, LINS1, NUPR1, QDPR, RNF166, PPT1, TM2D3, CYB5R2, METTL9, PLD3, S100A6, PRR16, MYO9A, TMEM167B, ARID2, COL7A1, BPTF, DUSP10, ZSWIM4, RSU1, PDHB, ZYX, LRRC8D, STAMBPL1, ZBTB10, BTG1, CHAMP1, PCYT2, PTAFR, HCK, DCAF7, FFAR4, NHSL3, KMO, CHPT1, TUBE1, GPNMB, SOX4, NR3C1, PHF20, CA12, GDI2, PTPRJ, SHROOM3, MCM9, IRF2BP2, PLXDC2, NXF1, SLC38A7, OSBPL3, CD48, CD2BP2, RAB29, SLAMF1, EBI3, SLC18A1, KCTD21, DUSP23, ANAPC11, ZBTB3, VRK2, CFAP36, SLAMF6, AIFM1, PMFBP1, ARRDC4, RLF, P4HA1, ZKSCAN2, IFI27L2, TBC1D10C, RASGRP1, DHDH, TMT1A, PRORP, PTGES, UBL5, PTPN1, IRAK3, COA3, PHF10, TUBA1B, ADCY7, PVR, CITED4, VCF2, BEX3, CYP26A1, TMEM144, MYH11, CLEC4E, IL1B, B4GALT1, VSTM1, CLN3, EDDM3A, USP14, IL18BP, SLC25A16, PPA1, CYP2S1, SULT2B1, TNIP1, PTPRO, MAPKAPK3, SLC35H1, CLEC16A, GRAMD1A, VAV1, CYFIP1, IL32, ELF1, EGLN1, ZBTB17, TMEM132A, QSOX1, PSTPIP2, TWIST1, RAF1, PCNX1, DERA, YIF1B, ADAM8, CST3, ABTB2, CSGALNACT1, DVL3, SNAI3, SAXO6, SRD5A3, LAMB3, PARP10, TBC1D4, AGAP3, AKR7A2, NKG7, EPDR1, ACYP2, NADK, CCDC112, MAP10, IL3RA, ASTE1, SRSF12, CLOCK, CUTA, PIK3CB, AP1S2, RPGR, MRPS6, ZNF805, MMUT, NSMCE4A, SLC66A2, PM20D2, ITGB3, KIF27, G0S2, CD164, EPS8, RAB27A, SIRAL1, UBAP1, VAT1, CIPC, NFE2L2, FAM124A, SERPINB1, CCR7, GCH1, MAN1A1, MPRIP, IDH2, GTF2A2, MRPL48, MBOAT1, PSMD9, ACSL1, DOP1B, DENND4C, PPP3CC, RDH10, TRAPPC2L, VDR, PDCD1LG2, CLTC, NFE2L3, GGT5, NBN, IAH1, A4GALT, ZMYM6, BCL10, PTPRF, DOCK11, SLC9A6, RAB3IP, PLAGL1, MYO1D, ITFG2, MCTP1, NBPF1, SNX2, FBXO46, MYBPC3, CTSG, UBE2F, MYO1B, KCTD5, WDR7, PCMT1, MPC2, TMEM70, YOD1, CHST15, RPAIN, RAB8B, ZMIZ2, TUBA1A, SIX5, PRRC2C, RAB13, NPC2, VAMP4, OSGIN2, NENF, SDHC, CALM2, DDIT4, NNMT, IFI16, TREM1, SLC2A14, ABCC4, SMARCAL1, RNF14, USP34, DENND5A, GLIS3, SRPK1, NUMB, PREPL, IFRD1, FAS, MFAP5, POLE4, TREM2, SRGN, TNFRSF10D, TGIF1, SELENOM, H6PD, B4GALT4, DCXR, GIGYF2, ZMYND15, DDOST, C1RL, DYRK1A, TDRD9, TUBA3D, U2SURP, MED19, ARHGAP18, ACTL7B, MAGED1, LRP11, EIF1B, CDK18, CHMP4B, TBC1D3G, TBC1D9, CACNA2D4, LIPA, ANKRD36B, PPP1R8, SNX5, SIRPA, NR2C1, DMXL1, TMEM218, ALG6, ADARB1, TNFRSF10B, ANKDD1A, NT5DC3, CREBZF, FBXW5, NUP62, TNFRSF6B, CLEC4D, P2RX1, CD36, DTX2, SIAH2, MED6, SUB1, SLC5A3, SLITRK4, SEMA4D, MCUR1, PON2, BCL2L2, ATP5MF, ATP6AP2, NSDHL, RNF144B, SIK3, IL2RA, USP13, ACAD8, TFAM, RIPK2, GHRL, TBC1D8, MAP1LC3A, MNDA, RAB34, RFTN1, FNBP4, METTL13, ME1, APBA3, HADHA, FYB1, UGP2, ZNF281, C1QTNF1, GLIPR1, RUFY3, PLAGL2, ZC3H12A, SCPEP1, H2AC20, SLC39A3, GXYLT1, SLC37A1, ASCC1, UPB1, RRAGB, CRYZ, ADORA2A, GRHPR, WASHC5, H2AC18, OCRL, LRRFIP2, MGST2, TNFAIP6, TXLNA

Column: mmc3.xlsx-Table_S2B-Unnamed_33
Caption: The resulting ME-to-condition correlation was then visualized as a heatmap (Figure 3B, summarized in **Tables S2**)  Table S2. 49 Modules Identified from WGCNA, Related to Figure 3
Genes (72): LRRC38, LGALS3, ADORA2B, POMP, ATL3, NIPSNAP3A, CBLN3, PHF21A, DDX24, POLDIP3, IL4R, ANXA2, ICOSLG, WRAP73, CALN1, PPP1R18, PRKCD, NUAK2, CBX4, PLEKHG3, RAPH1, FYN, SCD, TMEM205, SIGLEC10, MCL1, TRPV2, MYPOP, CRISPLD2, CDC42EP5, ZNF451, CD52, SSR1, TBCE, MSRA, ZC3HC1, HADHB, NUCB2, EZR, RCAN3, SYT11, GZMB, P2RY11, TM9SF4, FBXL5, PTPDC1, CYLD, CRKL, UVRAG, SLC25A28, MUSK, CYP1B1, NDE1, WASHC3, HPCAL1, PRPSAP1, SMYD4, RGS12, CRAMP1, PILRB, CD9, LPIN1, ACP5, NSUN7, ZNF35, FOXC1, GCLC, TRIM41, RTL8C, NBPF14, ARMCX6, ZNF696

Column: mmc3.xlsx-Table_S2B-Unnamed_34
Caption: The resulting ME-to-condition correlation was then visualized as a heatmap (Figure 3B, summarized in **Tables S2**)  Table S2. 49 Modules Identified from WGCNA, Related to Figure 3
Genes (189): SECISBP2L, THOC3, KBTBD2, ECM1, GSG1L, ACVR1, UBXN4, TRIM33, PMVK, DRAP1, MARCHF7, RSRC2, WDR20, NDUFA11, USP42, GUK1, COG4, CENATAC, ANTKMT, ARPC4, NDUFB11, SMAD4, DNASE1L1, LEMD3, STK3, TENT4A, ABCC10, RNF8, PNRC2, TSC22D2, ITPK1, CAMK1, YIPF4, EDEM3, MRPL23, SPOPL, LST1, SERF2, FCHO1, TPM3, NAXE, MIER1, FBXW7, POLD1, FAM89B, ZNF614, STAG1, ATP5F1D, FASTKD4, MRTFA, CHD1, YBX1, ORC2, RBMX, ZFYVE19, SENP7, NAGA, SMNDC1, PMAIP1, SEC24B, LSM14A, PAK2, SBF2, CHCHD10, SERINC1, MRPS5, H1-2, CHCHD5, RNF103, IDH3B, LSM4, COMMD9, BIRC2, MMS19, RAB2B, MBNL2, PTBP2, GGNBP2, THOC6, ZNHIT1, TMEM147, NXT2, LCOR, TOR1AIP2, COX6A1, FNIP1, STAG2, FNDC3A, NDUFA13, POTEM, REV1, CLK4, MLLT10, PAF1, RGS14, MPV17, CCDC59, DRC9, FIS1, RBM7, PHACTR4, MYNN, TTC33, SAC3D1, APRT, SLMAP, NDUFB7, ZCCHC14, NPHP3, RAP2C, TIA1, SECISBP2, SASH3, RAP1B, AMMECR1L, SIRT1, ADAM17, MLEC, MRPL34, TMSB10, PRDM10, AEBP2, UBQLN2, POP7, DNAJB14, ZNF175, NUFIP2, DDX3X, PPP1R7, BMI1, TMEM160, CLK1, N4BP2L2, AGAP6, SBDS, SNX17, MPND, ANKHD1, HSPA13, DGKQ, PHB2, UBE2H, OTULINL, DRG2, NLN, SNX16, ABI1, MRPL41, TCHP, FXR1, BLCAP, MAU2, NKTR, AFF4, TBPL1, C1GALT1, RPS6KA4, ATP11C, SUPT16H, PRPF8, SLC30A7, METTL17, RPS6KB1, FAM76B, PPP2CA, MON2, RNF26, ERCC1, ANKRD11, CLIP1, WASL, SUZ12, APEH, CDC26, SP3, GSS, ZMAT5, KLHL2, CCAR2, DCPS, YTHDC1, PFKL, RB1CC1, LAMTOR2, COX8A, DDX5, UIMC1, ARID4A, PPP1CB
